Paper: PMC12851650 (part 1 of 2)
Gene lists read by software from the paper's tables and supplementary files (Rummagene). Names were converted to human gene symbols, whatever the organism studied; row order is not kept.

Column: medi-105-e47249.nxml-Table_1-Gene_symbol
Genes (6): SNCAIP, ATG9B, ITPR1, SLC35D3, RRAGD, CDKN1A

Column: medi-105-e47249.nxml-Table_2-Expo_ID
Genes (7): CISD1, ULK3, SVIP, DYNLT1, PIK3C2A, LEP, UFL1

Column: medi-105-e47249.nxml-Table_3-probeID; medi-105-e47249.nxml-Table_3-Gene_symbol
Genes (8): ATG16L2, NPC1, ATP6V0A2, RMC1, DYNLT1, EPG5, RPS6KB2, SNX32

Column: medi-105-e47249-s001.xlsx-Table_S1_Merge_All-Autophagy_gene
Genes (573): PRKACA, HMGB1, HMOX1, ATP6V1B1, CERS1, CTTN, SEC23B, TRIM5, CASP3, BCL2L1, MCL1, RAB3GAP2, CASP1, RNF31, TRAF3, RAB9A, USP13, PHF23, FAS, KAT5, MTM1, HSP90AA1, VPS35, PIK3CA, DAPK2, EPHB2, GPR137, MAP1LC3C, MAP1LC3A, RRAGD, STK38L, SPTLC1, KDM4A, ITPR1, USP30, SEC16B, GSK3B, TRIM38, BIRC5, MAPK8, BCAS3, FKBP1A, SESN3, ATP6V0E2, PRKAA2, APOL1, MAP1S, PARL, TRIM22, STIM1, NRBP2, USP36, UBQLN2, DNAJB9, PRKCD, GBA1, CLU, TLR9, GSK3A, RCAN1, ATG13, TP63, USP20, WAC, C19orf12, FBXL2, RRAGB, ERN1, SNCAIP, SNCA, MAPK1, PRKN, SNX6, NLRC4, ATG9A, IFI16, DENND3, IL24, KLHL22, HERC1, DRAM1, CAPN10, GRID1, WDR6, TAB2, RPS6KB2, PLK2, BNIP3, SEC23A, DAB2IP, ORMDL3, HSPB8, SPNS1, EVA1A, WDR45, MID2, RUFY4, WASHC1, RALB, GAPDH, TRIM6, PAQR3, RAB8A, ATP6V0D1, ATM, MAPT, AMBRA1, TMEM59, STUB1, MAPK3, FOXK2, TRIM28, FBXO7, HSPB1, ATP6V1B2, STX8, DNM1L, RAB32, EEF1A2, VCP, VTI1B, MOAP1, LAMP1, SLC25A5, CDKN1A, VPS11, LYPLA1, MEFV, DCAF12, WIPI1, GAA, PIK3R2, POLDIP2, KEAP1, ATG4C, EHMT2, RAB1B, FLCN, TPCN2, PPP1R15A, UBQLN1, RHEB, RAB33B, RAB23, WIPI2, PRKCB, PRKAB1, MYC, ATP6V1E2, VDAC1, MTOR, ERFE, CDK5, RRAGA, UBR4, SNX10, TLK2, TMEM39A, ERBB2, PEX14, LEPR, TRIM23, DAPL1, BDNF, SETD2, TNFSF10, HGF, TAX1BP1, LAMP3, EIF4G2, ATG3, LARP1, CDKN2A, PLEKHM1, TRIM58, TAB3, KAT8, RAB5A, MTDH, SESN1, FZD5, GLIPR2, MTCL1, STX7, CANX, RFPL1, HIF1A, ATP6V1D, RRAGC, AURKA, UBQLN4, SPHK1, HTRA2, NPRL2, TRIM68, PTEN, SIRT3, DEPTOR, ATP6V0A2, CXCR4, EXOC4, SNX18, TBC1D14, OPTN, CASP4, LEP, EPAS1, C9orf72, CAPN2, TMEM74, ATP6V0D2, BCL2, RASIP1, ULK2, BECN1, SNRPE, PIP4K2A, VPS26A, RPS6KB1, TSPO, ATG4D, ATG4B, SH3BP4, HS1BP3, PIP4K2B, TMEM41B, ATP6V1G1, HDAC1, HSP90AB1, NOD1, ELAPOR2, ARNT, TRIM21, SCFD1, MTMR9, TP53, MAGEA3, WDR41, IL10, CHMP2A, ZKSCAN3, RGS19, SNAP29, GABARAPL2, NBR1, TRIM8, NOD2, SLC7A5, DAP, TRIM34, ATG16L2, ATP6V1H, PRKDC, BAX, STK26, ST13, RFPL4A, WNK1, LRRK2, RICTOR, CAMKK2, EIF2AK1, ATG5, TREM2, CDK5R1, ATG2A, NR1D1, IL10RA, TRIM13, IFNG, CTSD, ATF4, NUPR1, CALCOCO2, KCNB1, ATP6V1C1, QSOX1, MTMR3, SESN2, ATG4A, PIK3CB, ZMPSTE24, TIGAR, TRIM65, ANXA7, CDKN1B, SNX4, TRIM32, STING1, TRIM27, FYCO1, RAB1A, ATIC, VHL, FBXW7, SNRNP70, UVRAG, ACER2, MAP1LC3B, SNX30, ATG2B, MFSD8, BAG3, ATG12, NEDD4, ELAPOR1, ATP6V1E1, LZTS1, ERCC4, GPR137B, WDFY3, RUBCN, ADRA1A, TTR, PRKCQ, RB1, PLEKHF1, PYCARD, ATP6V0A1, PEX3, IRGM, SEC22B, PELP1, CRYBA1, PIK3C2A, EIF4G3, FOXO1, PRKAA1, ADRB2, KIF25, STX17, RYR1, MTCL2, BNIP1, WDR24, CAMK2A, HSPA5, RUBCNL, EI24, CLOCK, PRKAR1A, VAMP8, MAP3K7, PIM2, EDEM1, TBC1D25, TECPR2, SPTLC2, TECPR1, RB1CC1, ATG101, CCNY, SLC25A4, SMCR8, ABL1, TRAF6, FUNDC1, CDK5RAP3, BAK1, UCHL1, EPM2A, TRIB3, ATP6V0B, EEF2K, ADCY10, DELE1, MAPK9, HGS, UFL1, SNX7, CAPN1, FEZ1, DCN, XBP1, SNX5, RAB13, CLN3, FOXK1, NLRP3, GOPC, FADD, EXOC1, EIF2AK2, GPSM1, HAX1, SQSTM1, ATP6V0C, ATG16L1, DHRSX, RIPK2, DRD3, NRG1, ATP6V1G2, RAB25, ATG10, DEPP1, TRAP1, CPTP, SIRT2, DAPK1, ULK3, TBK1, NLRP6, TM9SF1, PIP4K2C, RNF152, RNF5, SNX32, TBC1D5, TPCN1, FKBP8, DDIT3, EXOC7, RELB, RAB7A, PRKD1, DYNLT1, ENDOG, ATF6, GABARAPL1, BNIP3L, SIRT1, CTSB, ULK1, EP300, BSN, TSC1, ABL2, UBE2A, PLK3, NPRL3, ATP6V0E1, ATP6V1A, MTMR4, RMC1, PIK3C3, GOLGA2, PLEKHM2, TSC2, MAPK10, PTPN22, EEF1A1, KDR, GABARAP, ZC3H12A, VPS29, TMEM150B, FEZ2, BAD, VPS26B, EXOC8, MLST8, ATG14, DEPDC5, CASP8, MFN2, MTCL3, PTPN2, EIF2AK3, LAMP2, ARSB, SREBF2, EIF2S1, EIF4E, TFEB, DIRAS3, P4HB, PAFAH1B2, ATG9B, DAPK3, MTMR8, BMF, MAP1LC3B2, LPIN1, ALDH1A3, USP33, BECN2, IL4, VPS13D, TEX264, HSPA8, CLEC16A, SH3GLB1, TICAM1, CISD1, BOK, SNRPD1, CCR2, RFPL4AL1, ATG7, VPS13C, RAB24, CISD2, FBXO32, CHMP2B, NPC1, TRIM17, CCL2, OSBPL7, IFNB1, ROCK1, BAG1, SCOC, RAB3GAP1, RAB8B, MAPK15, TOM1, RAF1, CAPNS1, IKBKG, FOXO3, TP73, GFAP, NRBF2, DRAM2, SEC16A, PIK3R4, MAGEA6, GRID2, VMP1, TSG101, SUPT5H, TP53INP1, RFPL3, LACRT, LRSAM1, ATP13A2, HTT, CTSA, CSNK2A1, SLC35D3, NKX2-3, PDPK1, TBC1D7, CHMP4B, ARSA, SVIP, ASIC1, USP10, PARP1, HDAC6, MET, PARK7, ZFYVE1, ATP6V1C2, GATA4, PSEN1, SREBF1, AKT1, TP53INP2, ZDHHC19, CDK16, DDRGK1, PGK1, EPG5, SERPINA1, CSNK2A2, RFPL2, TRIM16, RNF41, PSAP, EIF4G1, STK11, RPTOR, RAB12, STBD1, RAB39B, PINK1, FIS1, MUL1, DNAJB1, STAT3, GNAI3

Column: medi-105-e47249-s001.xlsx-Table_S1_HADB-GENE
Genes (353): RRAGB, BSN, TSC2, TNFSF10, CLU, VMP1, GSK3B, STX7, HDAC6, STK11, ATG9A, RAF1, SERPINA1, TMEM150B, HSPB8, HS1BP3, PIP4K2A, ATG4B, CAPN1, LRSAM1, LAMP2, TBK1, ATP13A2, PRKCB, USP10, SQSTM1, VPS11, PAQR3, GABARAPL1, FYCO1, PLEKHM2, DEPP1, ZFYVE1, GLIPR2, KAT8, P4HB, WDFY3, SNX10, CLN3, NBR1, BECN1, MTOR, STIM1, NR1D1, NRG1, WDR41, ATG16L2, ATG101, CLEC16A, MAGEA3, MAPK9, VCP, CAPN10, GABARAPL2, CDKN2A, DNAJB1, ST13, TAX1BP1, ERN1, DRD3, NPC1, RHEB, TSG101, PRKDC, CAMK2A, TP53INP2, TRIM16, RAB9A, EIF2AK3, PIK3CA, HIF1A, BNIP3, RGS19, GNAI3, GRID1, TRIM5, NEDD4, TSC1, PLEKHM1, BDNF, EPG5, ARNT, MLST8, PELP1, HSPA8, HSP90AA1, RB1, RAB1A, UBQLN4, RAB8A, ATG4A, C9orf72, MAP1S, MFN2, NLRC4, SESN1, MCL1, GFAP, ATIC, UVRAG, BOK, MAPK15, GABARAP, PIK3R4, RUFY4, TM9SF1, AKT1, MAPK8, TRIM17, PIK3C2A, BAG1, VTI1B, CCR2, TTR, MAPK10, KAT5, DAPK2, ARSA, CAPNS1, CHMP2A, TP53, BCAS3, PTEN, BAK1, CCNY, PIK3C3, TIGAR, BCL2, DENND3, FADD, PTPN2, WDR45, ZKSCAN3, RAB25, MUL1, C19orf12, CALCOCO2, EI24, HMGB1, STX8, RAB5A, TRIM13, RELB, EVA1A, PSEN1, DAP, ATG9B, TP63, CASP4, FUNDC1, SNRPD1, RPTOR, CHMP2B, CASP3, EPHB2, FOXO1, SNX18, AMBRA1, ATG5, SIRT3, ASIC1, MTMR3, SESN2, TAB3, STUB1, DCN, PRKAR1A, SNX7, ATG7, ANXA7, NRBF2, CDKN1A, MAP1LC3B2, BNIP3L, PRKN, LRRK2, XBP1, ELAPOR2, KCNB1, SEC16B, UBQLN2, CTSB, SEC16A, ATG16L1, IRGM, RRAGA, PGK1, TECPR1, RUBCN, HAX1, CCL2, CASP8, ULK3, EEF2K, BNIP1, NLRP3, EIF4G1, BAG3, TRAF3, OPTN, MAP1LC3A, ATG4C, NKX2-3, CDK5, MAP1LC3B, LAMP1, ALDH1A3, GATA4, PRKCQ, SEC23B, PRKAA2, HGS, RCAN1, PINK1, PEX3, PRKAA1, MTCL2, EIF2S1, SNCAIP, CHMP4B, DNAJB9, MTDH, MEFV, STBD1, IL24, TRAP1, TBC1D5, ATG4D, FBXO32, TBC1D7, TMEM74, DAB2IP, WIPI1, FAS, RAB13, FOXO3, BIRC5, ATG14, MYC, RPS6KB1, GAA, EDEM1, STX17, CISD2, RAB1B, PEX14, HSPA5, RB1CC1, RAB32, MAPK3, SEC23A, RPS6KB2, DDIT3, IFNG, KDR, ATG3, TECPR2, KEAP1, SNRPE, BECN2, CLOCK, PARP1, ATF4, AURKA, ATG2B, SMCR8, STK26, PRKAB1, PRKCD, FKBP1A, TP53INP1, GOPC, DRAM1, RAB7A, ATG13, ULK2, CASP1, MAPT, RAB23, RAB12, VAMP8, RYR1, SPHK1, SH3GLB1, RUBCNL, MAPK1, UBQLN1, TMEM41B, PDPK1, ULK1, BAX, DNM1L, RAB24, DIRAS3, PPP1R15A, SNAP29, SCOC, HSP90AB1, RAB39B, ELAPOR1, DYNLT1, USP36, TP73, LPIN1, FIS1, PIM2, SIRT1, SPNS1, ERBB2, CTSD, SIRT2, CANX, BCL2L1, ATP6V0C, RAB33B, CDKN1B, VDAC1, DRAM2, ITPR1, TFEB, TRIM28, EIF2AK2, STAT3, RAB8B, CAMKK2, TRAF6, TEX264, ARSB, GRID2, PLEKHF1, RICTOR, DAPK3, EPAS1, DAPK1, SNCA, CAPN2, CXCR4, WIPI2, HDAC1, ATG12, GAPDH, STING1, ATF6, TBC1D14, MAP1LC3C, SREBF1, ABL2, ATG2A, HMOX1, ATG10, USP33, FBXO7, APOL1

Column: medi-105-e47249-s001.xlsx-S1_GOBP_REGULATION_OF_AUTOPHAGY-GOBP_REGULATION_OF_AUTOPHAGY
Genes (366): ACER2, WASHC1, ZC3H12A, BMF, KAT8, TOM1, EXOC7, NOD2, GPR137, FOXK1, EXOC8, SNCA, IFNG, DAP, ATP6V0A1, VPS13C, MTMR8, PIP4K2C, SNX7, ATP6V0A2, NPC1, MAP3K7, PRKAA1, MAPT, SNX4, ATP6V1C2, TRIM22, MTMR4, RNF5, RAB39B, EXOC1, TPCN2, HDAC6, ATG12, HTT, MEFV, SUPT5H, TPCN1, LEP, ATG2A, KLHL22, BAD, ATP6V1B2, STK11, KDR, SLC25A5, POLDIP2, IFI16, SLC25A4, MAPK3, SLC7A5, ATP6V0B, NOD1, NUPR1, PINK1, FKBP8, C9orf72, UVRAG, CDK5R1, PARL, SNX30, DAPK3, GAPDH, ZKSCAN3, TRIB3, MAPK15, CAPNS1, ERCC4, RFPL4A, CDK16, SH3GLB1, FBXL2, SCFD1, DCAF12, TAB2, IKBKG, VPS26B, GPR137B, RB1CC1, TAB3, WDR24, SIRT1, VPS13D, PLEKHF1, FOXO3, SMCR8, CERS1, DNM1L, PHF23, PRKN, GSK3B, CLN3, LACRT, PIK3C2A, SIRT2, DELE1, SQSTM1, PARK7, NPRL2, USP33, DDIT3, DCN, ZMPSTE24, FLCN, GOLGA2, RFPL2, KDM4A, FBXO7, CAPN1, KEAP1, CSNK2A2, ADRB2, ATG101, MCL1, NRBP2, CRYBA1, STK38L, ATP6V0D2, PIP4K2B, ULK2, TFEB, EEF1A2, WAC, SNX6, MFSD8, TECPR1, RAB3GAP1, GNAI3, CSNK2A1, RRAGA, TREM2, NPRL3, MET, DEPTOR, ATG16L1, ATP6V0E2, ABL2, TRIM58, ABL1, PIM2, TRIM68, CLEC16A, RHEB, LZTS1, ERFE, MTDH, HMGB1, ATP6V1E1, PIK3CA, EIF4G1, ZDHHC19, RMC1, MID2, RASIP1, TBC1D14, MOAP1, CISD2, ATM, SH3BP4, LAMP3, UBE2A, GSK3A, ORMDL3, BNIP3L, ITPR1, EIF4E, SESN1, TRIM27, TMEM59, MTCL1, SCOC, GPSM1, OPTN, MAPK8, ATP6V1C1, RUFY4, RFPL1, TRIM38, TIGAR, PSAP, TMEM39A, RAB3GAP2, FZD5, VHL, WDR41, NLRP6, SLC35D3, EIF4G3, ATP13A2, USP20, CAMKK2, EIF2AK1, FOXK2, KAT5, SESN2, MTOR, EXOC4, QSOX1, SNX5, MTMR3, MAGEA3, ATG14, GATA4, SESN3, USP30, PIP4K2A, SPTLC2, LRRK2, WNK1, WDR45, ATP6V1E2, PIK3R4, EEF1A1, MAGEA6, RAB8A, ATP6V1G1, TRIM5, PIK3C3, IL10RA, TSC1, EPM2A, DRAM2, ADCY10, CTTN, PRKD1, DRAM1, ULK3, LYPLA1, ATP6V1A, TP53, CDK5RAP3, UBQLN4, MTCL2, EP300, PAFAH1B2, ATP6V1H, WIPI1, RALB, TLK2, PRKAA2, TRIM32, MLST8, ATP6V1B1, STUB1, ADRA1A, DDRGK1, OSBPL7, IL10, ATG5, PIK3R2, DAPK2, BCL2, ATP6V0D1, SNX18, USP10, BNIP3, ATP6V1D, HTRA2, PYCARD, HSPB8, SREBF2, HMOX1, CCNY, ELAPOR1, ATF6, TRIM23, SVIP, CDK5, IRGM, HERC1, ERN1, RIPK2, SETD2, UBR4, UCHL1, VPS29, TP53INP1, DEPDC5, LEPR, CHMP4B, DHRSX, VDAC1, PIK3CB, STAT3, BAG3, KIF25, PRKACA, TBC1D25, RNF152, ATP6V0E1, TRIM21, PTPN22, SNX32, IFNB1, UFL1, USP13, BECN1, LRSAM1, TLR9, PLK3, NEDD4, GFAP, ULK1, DAPK1, TSC2, SREBF1, STING1, ROCK1, FBXW7, TRIM65, FEZ2, GBA1, AKT1, DAPL1, ATP6V0C, FOXO1, RRAGB, RNF31, RRAGC, HGF, VPS35, USP36, TRIM13, CTSA, HSPB1, CASP3, UBQLN2, EIF4G2, RFPL3, RUBCN, LARP1, WDR6, PLK2, AMBRA1, TRIM6, ENDOG, CPTP, VPS26A, CISD1, CALCOCO2, IL4, RPTOR, FEZ1, UBQLN1, DEPP1, EHMT2, HIF1A, RRAGD, MTMR9, SNRNP70, RNF41, ATP6V1G2, HAX1, TRIM8, SEC22B, TBK1, SPTLC1, MTM1, FYCO1, ATG13, TSPO, MTCL3, TICAM1, BOK, TRIM34, RFPL4AL1

Column: medi-105-e47249-s001.xlsx-Table_S2_mQTL_SMR_result-Gene_symbol
Genes (429): FKBP1A, SCOC, MAPK1, HMGB1, DCN, FKBP8, UBQLN4, USP36, ARSA, FOXK1, IFNG, TLR9, NLRP6, EXOC4, DAB2IP, OSBPL7, HSPA5, PEX14, CAPN2, NOD1, EPAS1, DIRAS3, SNX18, PRKCQ, FADD, ATIC, STK11, LEPR, RAB12, TOM1, ENDOG, TRIM65, STK38L, ALDH1A3, HSPB1, FBXO32, RNF31, DAP, APOL1, SETD2, RAF1, RICTOR, STX7, MAP1S, TAB2, CLU, CSNK2A2, VPS11, DEPTOR, SIRT3, ATP6V0A1, NOD2, LZTS1, GATA4, NPRL2, LEP, HS1BP3, CHMP4B, CTSB, CASP3, SH3BP4, GFAP, GPR137B, SEC23A, ATP6V0D1, GPSM1, SPTLC2, STIM1, TP53INP1, WDR41, TMEM41B, EPM2A, RAB32, RAB1B, ATF6, CERS1, ZFYVE1, EDEM1, CAPNS1, DAPL1, NPRL3, PRKCD, EXOC7, TNFSF10, TPCN1, ATG4B, FBXW7, RGS19, FOXO1, ATG16L2, RAB3GAP2, PAFAH1B2, RAB33B, MAP3K7, TAX1BP1, CAPN10, PLK3, NRBP2, TRAP1, MAPK9, ATP6V0B, MTMR4, EIF4G1, RAB23, EIF2AK2, NPC1, ATP6V1G1, PSAP, TEX264, SNRNP70, DDRGK1, NRBF2, RCAN1, KIF25, KDR, VHL, ITPR1, DYNLT1, CDKN1A, SNCA, PIP4K2A, TMEM150B, TECPR2, MEFV, HTT, CSNK2A1, VAMP8, VPS13D, HSPA8, MCL1, SNX32, ATP6V1G2, SCFD1, ATG3, SVIP, IFI16, SNX10, RNF5, SIRT1, HTRA2, ATP6V1E2, LACRT, BSN, TRIM23, CAMK2A, PLK2, EEF1A2, NBR1, FIS1, ATP6V0D2, DNM1L, CCL2, BNIP3L, VDAC1, MAPK8, FEZ2, ATP6V1H, EEF1A1, ABL2, SNX6, EHMT2, DRD3, SPNS1, TRIM32, FBXO7, FLCN, FOXO3, SNX30, CDK5R1, TRIM28, RAB24, HERC1, SNX7, TRIM38, SNRPE, FEZ1, PIK3C2A, RIPK2, OPTN, UVRAG, PRKAA2, PTPN2, GPR137, RALB, TRIM17, SEC22B, C19orf12, USP33, SLC35D3, ATP6V1C1, TRIM6, HSPB8, TSG101, BCL2L1, SQSTM1, ATP6V0A2, HGF, ARNT, TECPR1, KAT5, HDAC1, BIRC5, PIK3R4, IRGM, CISD1, VPS13C, CLEC16A, P4HB, RAB8B, BAG3, BAX, ATG12, RUFY4, SNCAIP, SESN1, TRIM5, PRKD1, TSC1, MET, GRID2, RRAGA, GABARAPL1, ATG9B, DRAM1, BNIP3, NUPR1, PARP1, STUB1, AKT1, NKX2-3, ADRA1A, CXCR4, EIF2AK1, BNIP1, KCNB1, SEC23B, TMEM39A, MUL1, HSP90AA1, USP13, ERBB2, CCNY, DENND3, CASP8, RASIP1, CANX, GLIPR2, NR1D1, KAT8, GNAI3, PSEN1, EI24, ATG2B, CAPN1, ORMDL3, C9orf72, MTMR9, SERPINA1, POLDIP2, PARK7, RFPL3, SNX4, ACER2, EEF2K, ATP6V1C2, MAPT, IL10RA, SEC16B, RFPL2, MFN2, TRIB3, ZDHHC19, PELP1, WDR6, BOK, TBC1D14, QSOX1, EIF4G2, PIP4K2B, TP53INP2, DAPK3, BMF, PRKCB, KEAP1, NRG1, FBXL2, CAMKK2, GAA, MAP1LC3A, BAK1, STX17, ATP6V0E2, RPTOR, ABL1, PRKAB1, MTOR, UFL1, TRIM8, SH3GLB1, RNF41, TRIM68, LAMP3, UCHL1, RAB7A, CALCOCO2, RPS6KB2, LPIN1, DEPDC5, ULK1, PARL, TBK1, ATP6V1B2, EIF2AK3, PIK3R2, TP73, PLEKHF1, MAPK15, TFEB, PINK1, PLEKHM2, FYCO1, CTSD, TRIM27, DAPK2, HGS, CDKN1B, TRIM21, SESN2, PYCARD, TP63, RB1, CHMP2A, CTTN, RELB, TBC1D5, SREBF2, SLC25A4, MAP1LC3C, SMCR8, STX8, LRSAM1, SNX5, FAS, TRIM16, DAPK1, ATP6V1B1, VPS26B, RRAGC, DNAJB1, ERN1, BCL2, SEC16A, SREBF1, UBR4, ATG16L1, SNAP29, RFPL4A, BCAS3, TBC1D7, TSPO, GAPDH, GABARAPL2, RB1CC1, PIP4K2C, ERCC4, BDNF, WIPI1, PIK3CA, SPHK1, PIK3C3, WDFY3, TICAM1, ATG10, LARP1, ULK3, MLST8, PAQR3, EIF4G3, TSC2, WNK1, XBP1, TPCN2, TRIM58, USP20, HMOX1, MTDH, KDM4A, RHEB, HSP90AB1, GRID1, STAT3, SNRPD1, TM9SF1, WIPI2, ATM, ATP13A2, ZC3H12A, NLRP3, TRAF3, VTI1B, ATG4C, ARSB, MAPK10, IL10, NEDD4, PPP1R15A, MAP1LC3B2, RYR1, USP10, ULK2, FZD5, ATG7, STBD1, MAP1LC3B, RAB1A, RAB8A, CDK5RAP3, EXOC1, RRAGD, IL24, WDR24, GSK3A, SLC7A5, MAPK3, EIF4E, FOXK2, ADRB2, ATP6V1A, ADCY10

Column: medi-105-e47249-s001.xlsx-Table_S2_mQTL_Coloc_result-Symbol
Genes (59): DRAM1, CTTN, LARP1, ATG9B, DIRAS3, WNK1, RPTOR, BOK, GNAI3, SEC23B, UFL1, VHL, TRIM38, LEP, PAQR3, NR1D1, SNCAIP, DENND3, TSC2, SEC16A, SVIP, PIP4K2B, NEDD4, ATG7, NOD1, RRAGC, ATP6V0A2, ZFYVE1, GPSM1, CHMP2A, ARSB, PIK3C2A, LPIN1, WIPI2, TRAP1, ITPR1, FYCO1, EDEM1, FOXK1, EIF2AK1, SIRT1, CDKN1A, RRAGA, KAT8, ZC3H12A, TBC1D14, GAA, MAPK9, PIP4K2C, PARK7, ATP6V1B1, DYNLT1, ULK3, SREBF1, CALCOCO2, VPS13C, FOXK2, GRID2, GRID1

Column: medi-105-e47249-s001.xlsx-Table_S3_eQTL_SMR_result-probeID; medi-105-e47249-s001.xlsx-Table_S3_eQTL_SMR_result-Gene
Genes (467): MTMR4, MTMR3, ATG16L2, HSPA8, NOD1, RPS6KB2, ADRB2, TSC1, ARNT, VAMP8, ATP6V0B, RAB13, CAPN10, VCP, BAX, CANX, PSEN1, UVRAG, EEF1A2, SERPINA1, CTSD, GFAP, EHMT2, ATG9A, ATM, ATG7, FBXO7, ATP6V1G1, RFPL4A, IRGM, PTPN22, RRAGC, PRKCQ, ATP6V0A1, MLST8, VPS29, TICAM1, ATF4, EIF2AK1, UBQLN4, TOM1, PAFAH1B2, RCAN1, ULK3, DNAJB1, TRIM28, SESN2, KAT5, ZC3H12A, CDKN2A, WAC, CTTN, SUPT5H, RMC1, DYNLT1, CASP3, TRIM6, ATG4B, NEDD4, BCAS3, PRKAR1A, ATP6V1C2, RAB23, RAB1A, ABL2, SIRT2, ELAPOR2, SNX10, WIPI1, PIP4K2A, EI24, SMCR8, GPSM1, SH3GLB1, DDRGK1, GPR137B, KEAP1, CISD1, SH3BP4, BCL2L1, STING1, EXOC1, SPTLC2, BAG1, SNRPE, DDIT3, TBC1D5, HGF, MYC, MAP1LC3B2, ZDHHC19, PRKCD, TSPO, HAX1, STX7, ATG3, SNX4, SEC16A, SPHK1, KLHL22, PRKAA1, VTI1B, ORMDL3, WIPI2, USP36, TP53INP1, TRIM32, RELB, TAX1BP1, ATP6V1D, TRIM21, USP33, ATG4D, RAB3GAP2, HMOX1, VDAC1, PRKCB, GLIPR2, EPM2A, LRSAM1, PARP1, SNX6, ATG10, PPP1R15A, SLC25A4, ATP13A2, PLEKHM2, CAPN1, RFPL2, TFEB, GAA, EIF4G1, ATP6V1E1, CCL2, MEFV, CHMP4B, TM9SF1, STBD1, MAPK1, PARL, TRIM34, GPR137, ST13, CLOCK, TRIM13, TRIM38, PIP4K2C, MAPK8, RNF5, ATP6V0A2, DENND3, ASIC1, SESN3, ELAPOR1, HDAC1, LAMP3, NLRP3, BIRC5, ATP6V0E1, ATG16L1, OSBPL7, EXOC7, DAPK2, CCR2, DELE1, EDEM1, SNX7, VPS13C, BAG3, NLRC4, NR1D1, ATG5, EIF4G3, VMP1, LZTS1, GAPDH, EP300, ZMPSTE24, UFL1, LEPR, RIPK2, SNRNP70, ZKSCAN3, ERN1, RAF1, TNFSF10, CLN3, TBC1D14, ROCK1, CHMP2B, AURKA, UBR4, KAT8, ARSB, PINK1, GNAI3, FIS1, TRIM65, LRRK2, KCNB1, CSNK2A1, CHMP2A, IFI16, LYPLA1, CTSB, POLDIP2, FLCN, STIM1, EPAS1, MUL1, RRAGD, DRAM2, FEZ1, TIGAR, NRBF2, CDKN1B, RAB24, HERC1, DEPDC5, TBK1, TPCN2, HSPA5, DEPTOR, EPG5, RPS6KB1, TRIM27, SNX32, ZFYVE1, EIF4E, RAB8B, ATP6V1A, EXOC8, MFN2, TRIM5, CLEC16A, ERBB2, MAP3K7, FEZ2, STK38L, GABARAPL2, BECN1, SEC23B, RNF152, TMEM41B, UCHL1, FBXW7, PLEKHM1, FOXK1, IL24, RAB33B, SLC7A5, TLR9, ATG13, TRIM17, TRAF6, PARK7, TRAP1, MTMR9, GBA1, TPCN1, STK11, ATG4C, VHL, CLU, TSG101, RUBCN, FBXO32, IL10RA, RUFY4, CAPNS1, SNX18, HTRA2, MCL1, MTDH, ACER2, PHF23, DAB2IP, BAD, FKBP1A, XBP1, CCNY, NOD2, ATP6V1G2, RAB25, VPS26B, DCAF12, BNIP3L, GSK3B, HTT, PTPN2, NRG1, TECPR2, SNX5, USP10, PIK3C3, MOAP1, PRKAB1, CAPN2, HSP90AB1, ATG101, MAPT, CISD2, DRAM1, SLC35D3, RUBCNL, FZD5, EIF2S1, USP13, CTSA, VPS26A, HGS, PIK3CA, BSN, HSPB1, EXOC4, WASHC1, RRAGA, BNIP1, WDR41, BOK, C19orf12, PRKD1, RASIP1, EIF2AK3, TP73, ATF6, ATP6V0D1, MAPK9, MAP1S, IL10, FYCO1, LEP, CALCOCO2, ERFE, DAPK3, TRIM58, NBR1, ATG2B, STX17, C9orf72, PTEN, SNCA, CASP1, NPRL3, ULK1, WNK1, FOXK2, PLK3, ATIC, ITPR1, VPS35, SQSTM1, LARP1, DAP, HIF1A, IFNG, ATG14, TP63, KDM4A, ADCY10, CDKN1A, NLRP6, SNX30, HSP90AA1, CXCR4, TEX264, ENDOG, TRAF3, TRIM8, ABL1, WDFY3, SCOC, DNM1L, TRIB3, EEF1A1, APOL1, IL4, PIK3R4, PIK3CB, DNAJB9, WDR6, MFSD8, ATG12, NPC1, PLK2, SVIP, SIRT1, SPTLC1, STAT3, RALB, TRIM23, RB1, CASP8, TP53, ATP6V1E2, FOXO1, OPTN, PIK3C2A, HMGB1, RYR1, SREBF1, ULK2, MTOR, RAB3GAP1, ERCC4, RNF41, SNAP29, MAP1LC3B, CASP4, MAP1LC3A, RAB8A, ATP6V1B2, TAB2, TRIM16, CAMKK2, TMEM59, FADD, CDK5RAP3, TMEM39A, TRIM68, RICTOR, CDK5R1, EIF2AK2, NRBP2, RAB32, SETD2, UBQLN1, DEPP1, BNIP3, HS1BP3, CPTP, PEX14, WDR24, QSOX1, TECPR1, RPTOR, RAB5A, BMF, GABARAPL1, VPS11, PAQR3, SPNS1, BCL2, TP53INP2, ATG9B, BAK1, ATP6V0E2, STX8, AKT1, USP30, SIRT3, EIF4G2, DAPK1, SESN1, MAPK3, ARSA, TRIM22, ATP6V1C1, LPIN1, RHEB, FAS, RAB12, EPHB2, RAB7A, SCFD1, PSAP, CSNK2A2
